Paper: PMC7307454
Source: Rummagene, which extracts columns of genes from supplementary tables. Genes are given as human symbols even where the study used another organism, and not in the table's order.

Column: fped-08-00298.nxml--Molecular_genetic_findings
Caption: patients had pathological cytogenetic findings presumably or potentially being the genetic cause for CAKUT (**Table 4**)  Genetic findings, separated in cytogenetic and molecular geneticHNF1︸βGATA3EYA1KMT2DPAX2SMAD4TRPS1PIGVFREM1FRAS1TFAP2ARETITGA8TBX18WWTR1
Genes (14): EYA1 FRAS1 FREM1 GATA3 ITGA8 KMT2D PAX2 PIGV RET SMAD4 TBX18 TFAP2A TRPS1 WWTR1
